Paper: PMC13514860
Gene lists read by software from the paper's tables and supplementary files (Rummagene). Names were converted to human gene symbols, whatever the organism studied; row order is not kept.

Column: v1.xml-Table_1-Carbon_Chain_Length; v1.xml-Table_2-Chain_Length
Genes (6): C12orf57 C5 C9 C4A C7 C6
